Paper: PMC4378022
Source: Rummagene, which extracts columns of genes from supplementary tables. Genes are given as human symbols even where the study used another organism, and not in the table's order.

Column: 40168_2015_70_MOESM5_ESM.docx-0-Patient
Genes (10): CD4, CD2, CD6, CD5, CD9, ANPEP, MME, CD7, CD14, CD8A
